Gene lists read by software from the paper's tables and supplementary files (Rummagene). Names were converted to human gene symbols, whatever the organism studied; row order is not kept.

Genes (13): SIRT6, SIRT3, HDAC9, HDAC7, SIRT4, HDAC5, HDAC3, HDAC8, HDAC2, SIRT5, SIRT2, SIRT7, HDAC10
Column: acn30002-0079.nxml--Cofactors
Caption: and HDAC7 or die within a few weeks after birth (HDAC2, HDAC4, HDAC8, and SIRT**6**)  Neuronal phenotypes of HDAC knockout miceHDAC1 (overexpression)HDAC2HDAC2 (overexpression)HDAC3HDAC4HDAC4 (overexpression)HDAC5HDAC6SIRT1SIRT1 (overexpression)SIRT1 and SIRT2 (overexpression)SIRT4SIRT6

Genes (7): ATXN7, CACNA1A, TBP, AR, ATN1, ATXN3, ATXN1
Column: acn30002-0079.nxml--Disease

Genes (8): HDAC3, HDAC6, HDAC5, SIRT1, SIRT4, HDAC4, HDAC2, SIRT6
Column: acn30002-0079.nxml--Gene

Paper: PMC4301678
